Paper: PMC7081695
Source: Rummagene, which extracts columns of genes from supplementary tables. Genes are given as human symbols even where the study used another organism, and not in the table's order.

Column: 13053_2020_Article_139.nxml--Gene
Caption: of variants per megabase. Since the total size of the regions sequenced with TST **1**  Variants detected in three different tumor samples of the same patient. In the table are included only variants reported in whole GnomAD population (ALL) or European or Non-Finish population (NFE) with frequencies < 1%. Variants classified as benign in ClinVar database were removed from the reportBRCA2FGF5FGFR2STK11BCL6ARRPS6KB1PDGFRBCTNNB1ERBB4FGF14NF1TP53TSC1
Genes (14): RPS6KB1 FGFR2 STK11 TSC1 FGF14 ERBB4 PDGFRB AR CTNNB1 FGF5 BCL6 BRCA2 NF1 TP53
